Paper: PMC7391974
Source: Rummagene, which extracts columns of genes from supplementary tables. Genes are given as human symbols even where the study used another organism, and not in the table's order.

Column: peerj-08-9621-s001.xlsx-Table_S1-Table_S1_The_genes_associated_with_survival_of_breast_cancer_patients
Caption: We identified 170 ARGs associated with breast cancer survival (**Table S1**)  The genes associated with survival of breast cancer patients  Click here for additional data file
Genes (169): AMBRA1, APOL1, ARNT, ARSB, ATF4, ATF6, ATG101, ATG14, ATG16L1, ATG16L2, ATG2A, ATG2B, ATG3, ATG4A, ATG4B, ATG4D, ATG5, ATG7, ATG9A, ATG9B, ATIC, BAG1, BAG3, BAK1, BAX, BCL2, BECN1, BID, BIRC5, BIRC6, BNIP1, BNIP3, BNIP3L, CALCOCO2, CAMKK2, CANX, CAPNS1, CASP1, CASP3, CASP4, CASP8, CCL2, CCR2, CD46, CDKN1A, CDKN1B, CDKN2A, CHMP4B, CLN3, CTSB, CTSD, CTSL, CXCR4, DAPK1, DDIT3, DIRAS3, DLC1, DNAJB1, DNAJB9, EDEM1, EEF2, EEF2K, EGFR, EIF2AK2, EIF2AK3, EIF4EBP1, EIF4G1, ERBB2, ERN1, ERO1A, FAS, FKBP1B, FOS, FOXO1, FOXO3, GAA, GABARAP, GABARAPL1, GAPDH, GNAI3, GOPC, GRID1, GRID2, HDAC6, HGS, HIF1A, HSP90AB1, HSPA5, IFNG, IKBKB, IKBKE, IL24, ITGA3, ITGB4, ITPR1, LAMP2, MAP1LC3A, MAP1LC3B, MAP1LC3C, MAPK1, MAPK3, MAPK8, MAPK8IP1, MBTPS2, MLST8, MTMR14, MTOR, MYC, NAF1, NAMPT, NBR1, NCKAP1, NFKB1, NKX2-3, NRG1, NRG2, P4HB, PARP1, PEA15, PEX14, PEX3, PIK3C3, PIK3R4, PINK1, PPP1R15A, PRKAB1, PRKAR1A, PRKCD, PRKCQ, PRKN, PTEN, PTK6, RAB1A, RAB24, RAB33B, RAB5A, RAC1, RAF1, RB1, RB1CC1, RGS19, RHEB, RPS6KB1, RUBCN, SAR1A, SERPINA1, SIRT1, SIRT2, SPHK1, SPNS1, SQSTM1, STK11, TBK1, TM9SF1, TNFSF10, TP53, TP63, TP73, TSC1, TUSC1, ULK2, ULK3, USP10, UVRAG, VAMP3, VEGFA, WDFY3, WIPI2, ZFYVE1
